Paper: PMC13659998
Gene lists read by software from the paper's tables and supplementary files (Rummagene). Names were converted to human gene symbols, whatever the organism studied; row order is not kept.

Column: 12967_2026_8660_MOESM2_ESM.docx-0-Primer
Genes (5): CCL7, CCR6, CXCL10, GAPDH, HAVCR2
